Paper: PMC11346592
Gene lists read by software from the paper's tables and supplementary files (Rummagene). Names were converted to human gene symbols, whatever the organism studied; row order is not kept.

Column: 1415-4757-GMB-46-03-s1-e20230127-s1.pdf-0-OMIM
Genes (33): A4GALT, ABCG2, ACE, ADRA2A, AGT, AGTR1, ALG6, ANXA5, ARNT2, ATPAF2, B3GALNT1, BCOR, BUB1, BUB1B, BUB3, C5AR1, CBS, CCDC88C, CD46, CD9, CEP120, CGA, CGB3, CHUK, CNGB3, COX7B, CPT1B, CREB3L1, CSPP1, DACT1, DCX, DGKZ, DHCR7

Column: 1415-4757-GMB-46-03-s1-e20230127-s1.pdf-0-HuGE
Genes (34): ABCB1, ACE, ACHE, ACP1, ACTA1, ACVR1, ADA, ADAD1, ADH1B, ADIPOQ, ADRA2B, ADRB2, ADRB3, AGTR1, AIF1, ALDH2, ALPP, ANGPT2, ANXA5, APC, APOB, APOE, AR, ARNT, BAG6, BMP2, BMP6, BRCA1, BRCA2, BRD2, BRIP1, BTNL2, C4BPA, PRRC2A

Column: 1415-4757-GMB-46-03-s1-e20230127-s1.pdf-0-CTD
Genes (34): ACE2, ACKR4, ACTA2, ADIPOQ, AGT, AGTR1, AHR, AKT1, ALPG, ANGPT1, ANXA5, APOE, ARG1, ARNT, BAD, BAX, BCL2, BCL2L1, CASP3, CASP9, CAT, CD163, CD164, CD226, CD68, CD69, CD7, CD82, CD84, CD8A, CEACAM1, CEACAM5, CEACAM6, CEBPA

Column: 1415-4757-GMB-46-03-s1-e20230127-s1.pdf-1-Unnamed_1
Genes (39): DNA2, EBP, EFNB1, EPHB4, ETV6, EXT1, F10, F12, F13A1, F2, F3, F5, FBN1, FGA, FGB, FGFR1, FGG, FLNA, FMN2, FMR1, FOXD3, GATA1, GATA2, GDF15, GLA, GPHN, GPX4, GPX5, GUSB, HABP2, HCCS, HLA-DQA1, HPS6, HTR1A, IKBKG, INSR, ISCA2, ITGB3BP, JAK2

Column: 1415-4757-GMB-46-03-s1-e20230127-s1.pdf-1-Unnamed_3
Genes (41): CAT, CBS, CCR5, CD14, CD320, CD46, CD55, CDKAL1, CETP, CFB, CGB5, CGB8, CLIC1, CNOT1, COL1A1, COMT, CPB2, CRP, CTLA4, CXCR1, CYBRD1, CYP17A1, CYP19A1, CYP1A1, CYP1A2, CYP1B1, CYP21A2, CYP2D6, CYP7A1, DDR1, DICER1, DNMT3L, DRD2, DROSHA, EDN1, EGF, KHDC3L, MT-CO2, MT-CO3, MT-CYB, TSBP1

Column: 1415-4757-GMB-46-03-s1-e20230127-s1.pdf-1-Unnamed_5
Genes (43): CCN2, CEBPB, CFTR, CHIA, COL13A1, COL1A1, COL1A2, COL4A6, COL5A1, COL5A2, COL6A1, COL6A3, COL9A2, CREB1, CRISP3, CSF3, CSRNP3, CXCL10, CYP1A1, CYP24A1, CYP3A4, CYP3A7, DES, DHFR, ECM1, ECM2, EDN1, EMP1, F2, F5, FABP4, FASN, FETUB, FGF1, FGF7, FGFR3, FKBP5, FLRT3, FN1, FSHB, FST, GLS, GPX4

Column: 1415-4757-GMB-46-03-s1-e20230127-s1.pdf-7-Unnamed_1
Genes (39): BLTP1, KHDC3L, KIAA0586, L1CAM, LMNA, MME, MPDZ, MTHFR, NEB, NEU1, NF1, NLRP5, NLRP7, NOS3, NPHP3, NR2F2, NSDHL, PAH, PGM1, PGR, PLA2R1, PLD1, POMT1, PORCN, PPP2R2C, PRL, PRLR, PROM1, PROZ, REN, ROR1, SCO2, SGK1, SHOX, SLC35D1, SLC4A1, SPAST, STAT5B, STEAP3

Column: 1415-4757-GMB-46-03-s1-e20230127-s1.pdf-7-Unnamed_3
Genes (42): EGFL8, EGFR, EIF2AK2, ESR1, ESR2, F12, F13A1, F2, F5, F7, F8, FASLG, FBLN1, FGA, FGB, FLT1, FMR1, FOLH1, FOXP3, FSHR, FTO, GCK, GCLC, GOLPH3, GP6, GPX1, GPX4, GSTA1, GSTK1, GSTM1, GSTO1, GSTO2, GSTP1, GSTT1, GTF2H4, HAMP, HAVCR2, HBA1, HBE1, HEPH, HFE, KDSR

Column: 1415-4757-GMB-46-03-s1-e20230127-s1.pdf-7-Unnamed_5
Genes (43): GRK2, HABP2, HMOX1, HSD17B1, IFI35, IFI44, IFI6, IFNA10, IGF1, IGF2, IGFBP1, IGFBP3, IGFBP6, IL11, IL12B, IL16, IL1B, IL20RA, IL24, IL4, IL4R, IL5, IL5RA, IL6, IL9, INHA, ITGB4, ITGB6, JAK2, KLK10, LAMA4, LCMT1, LGALS14, LGALS3, LHB, LIF, MAP2, MAPRE3, MGAT2, MGP, MMP11, MMP12, MMP15

Column: 1415-4757-GMB-46-03-s1-e20230127-s1.pdf-15-OMIM
Genes (9): CNBP, SYCP3, TCTN2, TDO2, THBD, TMCO1, TRAPPC12, TSEN54, TSHR

Column: 1415-4757-GMB-46-03-s1-e20230127-s1.pdf-15-HuGE
Genes (42): H1-2, H1-6, H3C2, H4C3, HIF1A, HJV, HLA-A, HLA-B, HLA-C, HLA-DQA1, HLA-DQA2, HLA-DQB1, HLA-DQB2, HLA-DRA, HLA-DRB1, HLA-DRB3, HLA-DRB4, HLA-DRB5, HLA-E, HLA-G, HMGB1, HMOX1, HNF1A, HNF4A, HP, HRG, HSD17B1, HSD17B8, HSD3B1, HSPA1A, HSPA1B, HSPA1L, IDO1, IER3, IFNG, IGF1, IGF1R, IGF2, IGF2R, IGFBP3, IGFBP4, IL10

Column: 1415-4757-GMB-46-03-s1-e20230127-s1.pdf-15-CTD
Genes (43): MMP19, MMP26, MMP7, MPO, MUC4, NCAM1, NOS1, NOS2, NOS3, NPPA, NPPB, NR3C1, PADI6, PAEP, PARG, PCDHA3, PDE5A, PDE8B, PGF, PGR, PPARG, PRKG1, PRLR, PTGIS, PTHLH, RBP4, REN, SDF2L1, SERPINB3, SERPINB4, SLC22A2, SLC2A4, SLC31A1, SPAG5, SST, SYCP3, TFRC, TGFB1, TGFBI, TGFBR1, TIMP2, TIMP3, TLE6

Column: 1415-4757-GMB-46-03-s1-e20230127-s1.pdf-16-HuGE
Genes (41): CXCL8, IL10RA, IL12A, IL17A, IL17F, IL18, IL19, IL1A, IL1B, IL1R1, IL1RN, IL21, IL23R, IL4, IL4R, IL6, IL6R, INHA, INS, IREB2, IRF4, ITGA2, ITGA2B, ITGB3, JAK2, JAZF1, KDR, KIAA0319L, KIR2DL1, KIR2DL2, KIR2DL3, KIR2DL4, KIR2DL5A, KIR2DS1, KIR2DS2, KIR2DS3, KIR2DS4, KIR2DS5, KIR3DL1, KIR3DL2, KIR3DL3

Column: 1415-4757-GMB-46-03-s1-e20230127-s1.pdf-16-CTD
Genes (15): TNF, TNFSF10, TNFSF13, TNR, TP53, TRAF1, TRPC1, TRPC6, TSC22D3, TUBA1A, TXN, UBE2N, VEGFA, VEGFB, VEGFC

Column: 1415-4757-GMB-46-03-s1-e20230127-s1.pdf-17-HuGE
Genes (35): KIR3DS1, KLRC1, KLRC4, KLRC4-KLRK1, KLRK1, LCN2, LCT, LEP, LEPR, LHCGR, LIF, LTA, LTF, LY6G6F, MBL2, MDC1, MDM2, MICA, MMP1, MMP2, MMP3, MMP9, MSH4, MSH5, MT-ND1, MT-ND2, MT-ND4, MT-ND6, MTHFD1, MTHFR, MTOR, MTR, MTRR, NCR3, NFE2L2

Column: 1415-4757-GMB-46-03-s1-e20230127-s1.pdf-18-HuGE
Genes (44): NFKB1, NFKBIL1, NLRP2, NLRP7, NOS3, NOTCH4, NR3C1, NR4A3, OGG1, OSR1, PA2G4, PAPPA, PBX2, PC, PDE8B, PGR, PIM1, PLAT, PLAUR, PON1, POU5F1, PPARG, PRL, PRLR, PROC, PROCR, PROK1, PROKR1, PROKR2, PROS1, PROZ, PXK, RAN, RETN, RFC1, RHOF, RPL3, RRM2, RXRB, SELP, SERPINA1, SERPINA10, SERPINA6, SERPINB2

Column: 1415-4757-GMB-46-03-s1-e20230127-s1.pdf-19-HuGE
Genes (43): SERPINC1, SERPINE1, SHBG, SIPA1, SKIC2, SLC11A1, SLC11A2, SLC17A3, SLC19A1, SLC39A14, SLC39A4, SLC39A7, SLC40A1, SLC6A4, SOD2, SPINK1, SRC, SRI, STAT3, STAT4, STEAP3, SULF1, SYCP3, TAP2, TCF19, TCN1, TCN2, TFF3, TFPI, TFR2, TFRC, TGFB1, THBD, THRB, TIMP1, TIMP2, TIMP3, TIMP4, TLR1, TLR4, TMPRSS6, TNF, TNFRSF1A

Column: 1415-4757-GMB-46-03-s1-e20230127-s1.pdf-20-HuGE
Genes (15): POLR1H, TNXB, TP53, TP63, TP73, TPH1, TSHR, TYMS, UBD, UCP2, USP26, UTS2R, VEGFA, VHL, XPO5

Column: 1415-4757-GMB-46-03-s1-e20230127-s2.pdf-0-OMIM
Genes (9): CD46, CHKA, F5, FBXO43, FKBP4, FRAS1, POFUT2, PRLR, UBTFL1

Column: 1415-4757-GMB-46-03-s1-e20230127-s2.pdf-0-HuGE
Genes (16): ESR1, F2, F5, IFNG, IL10, IL6, ITGB3, MMP9, MT-ND1, MTHFR, MTRR, NOS3, PPBP, PROCR, SERPINE1, TNF

Column: 1415-4757-GMB-46-03-s1-e20230127-s2.pdf-0-CTD
Genes (9): GPX4, GRK2, LCMT1, LIF, PADI6, PARG, SLC31A1, TLE6, UBE2N

Column: 1415-4757-GMB-46-03-s1-e20230127-s3.pdf-0-Unnamed_0
Genes (26): CD46, ESR1, F2, F5, GPX4, GRK2, IFNG, IL10, IL6, ITGB3, LCMT1, LIF, MMP9, MT-ND1, MTHFR, MTRR, NOS3, PADI6, PARG, PRLR, PROCR, SERPINE1, SLC31A1, TLE6, TNF, UBE2N
